Paper: PMC10044166
Source: Rummagene, which extracts columns of genes from supplementary tables. Genes are given as human symbols even where the study used another organism, and not in the table's order.

Column: TACS_27_2189932.nxml--Genes
Caption: list of up-regulated genes in selection and maturation medium containing albumin with ascorbic acid (**Table 2**)  Genes up-regulated in hPSC-derived cardiomyocytes cultured in selection and maturation medium containing alubumin + ascorbic acidFHL2MYL2DESANGPT1KIF1ANDRG1SMIM1APOA4NMRK2COX6A2RASL12C14orf180COL14A1TBX3IGFBP1
Genes (15): ANGPT1 APOA4 C14orf180 COL14A1 COX6A2 DES FHL2 IGFBP1 KIF1A MYL2 NDRG1 NMRK2 RASL12 SMIM1 TBX3
